Source: Rummagene, which extracts columns of genes from supplementary tables. Genes are given as human symbols even where the study used another organism, and not in the table's order.

Genes (91): ALPI, AQP8, ARG2, ATOH1, BAX, CA1, CA2, CCK, CCL20, CCL5, CD14, CDH1, CDX2, CELA2A, CFTR, CGN, CHGA, CLDN2, CLDN3, CXCL8, DEFB1, DPP4, DUOX2, DUOXA2, F10, F2R, F2RL1, F5, FABP1, FABP2, FABP6, FCGRT, GCG, GNLY, GPX1, GPX2, HES1, IL18, KLF4, KRT20, LBP, LCT, LGR5, LYZ, MEP1B, MKI67, MUC1, MUC13, MUC2, MYD88, NEUROG3, NFKB1, NFKB2, NLRP6, NOX1, NR1H4, OCLN, PCNA, PI3, PIGR, PRSS2, PTGS2, PYY, REG3G, REG4, RELA, RETNLB, RPL32, SI, SLC15A1, SLC2A1, SLC2A2, SLC5A1, SLC9A3, SLPI, SMOC2, SOD1, SOD2, SOX9, SPDEF, ST14, TFF3, TJP1, TJP2, TJP3, TLR2, TLR4, TLR5, TNFSF13, TNFSF13B, VIL1
Column: Table1.XLSX-Table_S1__qPCR_primers-Gene_name
Caption: Click here for additional data file

Genes (89): ALPI, AQP8, ARG2, ATOH1, BAX, CA1, CA2, CCK, CCL20, CCL5, CD14, CDH1, CDX2, CELA2A, CFTR, CGN, CHGA, CLDN2, CLDN3, CXCL8, DEFB1, DPP4, DUOX2, DUOXA2, F10, F2R, F2RL1, F5, FABP1, FABP2, FABP6, FCGRT, GCG, GPX1, GPX2, HES1, IL18, KLF4, KRT20, LBP, LCT, LGR5, LYZ, MEP1B, MKI67, MUC1, MUC13, MUC2, MYD88, NEUROG3, NFKB1, NFKB2, NLRP6, NOX1, NR1H4, OCLN, OLFM4, PCNA, PI3, PIGR, PTGS2, PYY, REG3G, REG4, RELA, RETNLB, SI, SLC15A1, SLC2A1, SLC2A2, SLC5A1, SLC9A3, SLPI, SMOC2, SOD1, SOD2, SOX9, SPDEF, ST14, TFF3, TJP1, TJP2, TJP3, TLR2, TLR4, TLR5, TNFSF13, TNFSF13B, VIL1
Column: Table1.XLSX-Table_S5__Gene_expression_D21-Unnamed_0; Table1.XLSX-Table_S8_Gene_expression_Jeju-Unnamed_0
Caption: Click here for additional data file

Paper: PMC9465596
